Paper: PMC7249424
Gene lists read by software from the paper's tables and supplementary files (Rummagene). Names were converted to human gene symbols, whatever the organism studied; row order is not kept.

Column: 13287_2020_1708_MOESM3_ESM.docx-2-Grade
Caption: hematoxylin-eosin (HE) staining (KGA224, Keygen Biotech, China) and Safranin-O and fast green (Saf-O) staining (G105**3**)  Additional file 3. OARSI scores
Genes (5): PRB3, C6orf47, CLIC1, BAG6, GPANK1
